Paper: PMC12167346
Gene lists read by software from the paper's tables and supplementary files (Rummagene). Names were converted to human gene symbols, whatever the organism studied; row order is not kept.

Column: 253_2025_Article_13533.nxml-Table_3-Name
Genes (18): RPS25, RPS18, RPS20, RPS16, RPS28, RPS21, RPS26, RPS5, FAU, RPS29, RPS24, PSMD1, RPS23, RPS17, RPS19, RPS15, RPS27, RPS13
